Gene lists read by software from the paper's tables and supplementary files (Rummagene). Names were converted to human gene symbols, whatever the organism studied; row order is not kept.

Genes (127): AAK1, ABCB1, ABCB10, ABCG2, ABL1, ABL2, ALK, ATIC, AURKC, BMP2K, CAMK1, CAMK1D, CAMK1G, CAMK2A, CAMK2B, CAMKK1, CAMKK2, CDK2, CLK1, CLK2, CLK4, CMPK1, CSF1R, CSK, CYP2C8, CYP3A4, DAPK2, DAPK3, DCTD, DHFR, EGFR, EPHA5, EPHA6, EPHA7, EPHB1, EPHB4, ERBB2, ERBB4, FER, FGFR1, FGFR2, FGFR3, FGFR4, FGR, FLT3, FRK, FYN, GAK, HCK, INSR, JAK1, JAK2, JUN, KIT, LCK, LYN, MAP2, MAP2K1, MAP2K2, MAP2K5, MAP3K1, MAP3K2, MAP3K3, MAP3K4, MAP4, MAP4K1, MAP4K2, MAP4K4, MAP4K5, MAPK14, MAPK9, MAPT, MARK2, MKNK2, MTHFD1, MTHFR, MTOR, MYLK2, NEK2, NME1, NOLC1, NR1I2, NTRK1, PARP1, PARP2, PDGFRA, PDGFRB, PHKG2, PRKAA1, PRKACA, PTK2, PTK2B, RET, RIPK2, ROS1, RPS6KA2, RPS6KA5, SLK, SRC, STK10, STK16, STK17A, STK17B, STK24, STK25, STK35, STK38L, STK4, SYK, TAOK3, TBK1, TEC, TEK, TNIK, TNK2, TOP2A, TOP2B, TTK, TUBA1A, TUBB, TUBB1, TUBD1, TUBE1, TUBG1, TXK, TYMS, YES1
Column: 41467_2023_37696_MOESM5_ESM.xlsx-Fig_5b-Unnamed_1

Paper: PMC10113240
